Source: Rummagene, which extracts columns of genes from supplementary tables. Genes are given as human symbols even where the study used another organism, and not in the table's order.

Genes (32): PDZD2, PCK1, EDIL3, LOC728392, ALDOC, ARMCX2, DNER, PCDH20, PCP4, RAB3B, CACNA2D2, BEX5, PLCB4, CTSV, C14orf132, CHL1, PNMA8A, FABP4, HSPB6, ACTC1, DLG2, MAMDC2, AMPH, NAP1L3, NCALD, RAB9B, CNRIP1, ADRA2A, EPHX2, GPRASP1, PRUNE2, PCSK1N
Column: 41598_2025_20762_MOESM1_ESM.pdf-0-Unnamed_1

Genes (35): IL1B, CDH3, CCL3L3, CCL8, UBE2QL1, CCL3, GZMA, CXCL11, RGS22, IFI16, CYP27B1, TSPAN7, CXCL10, SLC6A14, SPRR1A, RTN1, CXCL9, STEAP4, HTR3A, SMAD9, SCGB2A1, TCEAL2, ATP10B, CCL3L1, CYP7B1, GBP2, RGS1, LTB, GBP1, TPBG, SOX5, PRF1, OSMR, TMEM200A, S100A8
Column: 41598_2025_20762_MOESM1_ESM.pdf-1-RBP4

Genes (7): GBP2, GBP1, STEAP4, TPBG, LTB, CYP7B1, CDH3
Column: 41598_2025_20762_MOESM1_ESM.pdf-2-Unnamed_1

Genes (5): DNER, PNMA8A, EPHX2, FABP4, PCK1
Column: 41598_2025_20762_MOESM1_ESM.pdf-2-Unnamed_2

Genes (11): GPRASP1, PCK1, FABP4, TCEAL2, DNER, EPHX2, GBP2, BEX5, AMPH, RBP4, GBP1
Column: 41598_2025_20762_MOESM1_ESM.pdf-3-Hub_Roc

Genes (13): JUND, JUN, PER1, SP1, FOXA1, FOXA2, FOSB, HNF4A, BACH2, FOS, MTF2, FOXF2, JUNB
Column: 41598_2025_20762_MOESM1_ESM.pdf-8-ID

Paper: PMC12540889
